Gene lists read by software from the paper's tables and supplementary files (Rummagene). Names were converted to human gene symbols, whatever the organism studied; row order is not kept.

Genes (7): TRIM6-TRIM34 RBP7 CLIC3 RASAL1 DUSP6 KCNQ1 SPRY4
Column: 12931_2018_Article_861.nxml--ENSEMBL_Gene_ID
Caption: to TGF-β1 and E2, and 10 in the group exposed to E2. In sum, **3**  Genes differentially regulated by E2TRIM6-TRIM34RP11-613 M10.8RP5-864 K19.6RP11-196G11.1SPRY4DUSP6CLIC3KCNQ1RASAL1RBP7

Genes (2155): CALML3 SERPINB10 RNF125 HSF2BP PTAFR GPX2 EREG RMND5A DOP1B STC1 ZNF22 ABCA12 GPRIN1 ACSL1 REEP1 GLP2R CCDC74B FILIP1L TENT5A KCNH3 ABL2 SERPINA3 BTC CCL2 LTBP1 ABLIM1 HTR7 STARD5 IL17RE TNNT1 LAMB1 TCF4 PCSK6 NACAD DAGLA TULP1 IGFBP4 TMEM255A SLC2A6 COL9A3 SAPCD2 INHBA TSHZ3 NOX4 CA8 PNMA2 JUNB NAB2 GRB10 GAMT PHLDB3 OLR1 SPHK1 TMEM139 GP1BB LGR6 SCG5 SHROOM4 CHI3L1 FN3K PLCB4 ELF3 SEPTIN5 EXOC6 RASAL2 GJA5 FURIN TPM4 E2F8 TRO MKRN2OS ABHD17C AHR RAET1E CALR SAMD4A FBN1 MTCL3 IL6 SLC3A2 HK2 F2RL1 DPYD RCSD1 CTTNBP2 GNA12 NPDC1 ACP3 UNC5D IL15 SYT14 PSME1 PEA15 IRF2BPL STOX1 MSN PDE4B TMEM200B RALB RASGRF1 MISP SLC12A5 SERPINB13 HYCC1 DCBLD2 TPBG CAMK2N2 SACK1A DOCK8 TMEM92 EMP2 PACSIN1 GALK1 TMEM52B BGN FRMPD1 ERBB3 DBNDD1 CNRIP1 ANKRD65 PLCD3 CORO2B FXYD3 OLFML2A SLC52A1 PDGFB TRPV6 ASNS ADRA1B CXCL10 CCDC71L GATM LNX1 FUT3 LCP1 HID1 QPCT HMSD CGB5 LMOD1 TLR4 CAPRIN2 AIFM2 FKBP1C RSPH1 SLC29A3 LPAR5 CDH13 FLNB PROSER2 EDA S100A9 GPR160 RUSC2 UPK1B DHTKD1 TLR3 TMPRSS2 AZIN2 ANTXR1 ASAP2 NR0B1 GAB3 MPP2 SH2D5 ARHGEF18 NALCN SLC16A14 GPR85 PPP1R16B CHRNA9 RAB11FIP5 MYCL HR CYRIA ACOXL XDH WDFY2 MEX3B DZIP1L MICAL1 GRAMD2A MCFD2 SDF2L1 FCRLA TPST1 ANKRD33B FBXL7 APOL3 KLK7 SPARC MPP7 KRT23 STARD9 TYSND1 NEDD4 PODNL1 BARX2 SEMA6B TSC22D2 CEACAM1 SCNN1B MCTP2 TAPBPL ARHGAP8 ATP2A3 HYI ALDH3B1 CNR1 CLMN DOK3 IL20RB AMN EOMES ANKRD50 GJC1 SEC14L2 ATXN1 NMNAT2 HINT3 CERCAM PPL YBX3 MYBL1 XKR3 ADCY7 FAM181B KAT2B RHEBL1 MFSD12 EPB41L4B CTSZ RNASE7 OVOL1 TCF7 RAB27B NHERF1 MTMR11 CDK5R1 TMSB4Y NAV1 CHST9 P3H3 C9orf152 STEAP1 B4GALNT3 KANK4 TGFB1 USH1G EXT2 ATP6V0E2 COL6A1 PDZD4 LAMB3 DAPK1 CCN5 MUC20 FSTL3 FHL3 TRIM36 ADAMTS14 FBLIM1 CARD16 SERPINB7 TH TMED7-TICAM2 DGKI SPINK5 WNT10A GPR132 OSR1 GLS2 GPRC5A DPP9 CFAP20DC SULT1E1 NNMT LAMA4 PRSS8 MIMS2 PTHLH IRF5 TUBA4A TSPAN5 TRPC1 ENG PDGFA RBMS2 TTPAL NPNT ITGAV SLITRK6 SYT13 RDH5 ARHGAP27 HS6ST2 FRMD4A ANPEP KCTD4 EPHX1 AK9 SLC30A2 CDH2 ADPRHL1 RFLNB DPYSL3 ZNF569 PWWP2B SH3RF1 EGFL6 CLTCL1 RND2 CCBE1 PGBD5 VSIR TNNC1 VSIG10L RTN4RL1 CYP1A1 LIMCH1 CPA4 GALNT12 PLEKHA7 RASSF10 ADGRE2 TPRN MUCL3 IVNS1ABP IL36RN CHST10 PCDHA11 SLC27A2 ARRB1 CMTM8 LMO2 RMND5B ARHGEF4 C5orf46 ANXA9 SLC26A2 COL5A1 C3orf18 S100A8 PLB1 SIPA1L1 FRAS1 CDC42EP4 SPTSSB UBASH3B DSG3 TSLP TTLL11 TDRP LARGE2 PGF PHLDB1 ACSL4 RAB26 CYP2S1 CCDC121 ENKUR MLPH ARMC9 DCBLD1 SERPINF1 A4GALT MYL9 S100A11 HHIP FAM221A NLRP3 LARGE1 PARD3B DHRS2 DRC11 SPDL1 GAREM1 CHML PRRT3 CAPN5 RUNX1T1 ABLIM2 TAP1 GDPD3 MPZL2 MAL2 SFXN2 ISYNA1 SIK1 SIGIRR PADI2 CLYBL FRY PLA2G6 SLC29A1 USP18 SOWAHC CDC25B ID3 LGALS7B C1QL1 DNAH11 KLF6 EPHX4 CHST2 TRIM29 DSCAM ABCA3 TMEM100 COL22A1 COQ8A BTBD19 G0S2 PIK3C2B FOXN1 UBXN10 LOXL2 OPN3 COL1A2 PODN SEMA7A ZBTB16 MRC2 TMEM45A MAP2 CXCL16 STRIP2 IL6R ZNF395 PLEKHH3 GPX7 CXCL11 SELENOP VEGFC OSBP2 MLXIPL TNFAIP6 KCNK15 P2RY6 TGM1 CELF2 ADGRF4 GLIS3 GLIPR1 SAMD11 PINLYP TMEM200A FA2H P4HA2 SLC45A3 TNFSF14 SYT1 PLEKHH1 TENT5C PRR36 TMEM184A GPR156 LPXN PLIN5 NT5DC3 SLCO2A1 KREMEN2 AADAT THEM6 TENT5B SLC44A4 FOXA2 HAP1 CSPG4 IGFBP2 TNS1 LCK MMP25 RCN3 LXN UCN2 MMP3 GNAO1 NPM2 BMP8B CBX2 GRIN2D VIPR1 HMGB3 FRMD6 AP1S3 TGFB2 RTP4 SEMA4D MFSD6 C11orf52 ID2 NEK6 SPECC1 SYTL1 LIPG ANXA6 GALNT2 FLNA STMN3 PTGFRN COL7A1 RRBP1 NMNAT3 DBP COL21A1 MMP14 OSBPL5 CSF3 ROR2 NQO1 MAB21L4 CDC42EP2 GAS6 CCDC106 CYFIP2 CASP1 AFAP1L2 MMP13 SPRY1 ITGA11 ZNF488 CREB3L2 APOBEC3B CALML5 CLDN19 DEPDC7 SPATA20 TIPARP L3HYPDH AGT GNB4 ITGB5 COL5A2 ID1 GRAP2 PRR5L C1orf210 PALLD C3 COL6A3 NTM RBM47 SLC6A9 PPM1H DTX4 LTBP2 SRC UST GLI1 BMP7 GCNT4 NES SMOX HMGA2 PSMB9 OLFM2 SLIT3 PIM3 SERPINB5 CATSPER1 NDST1 ADGRF1 MRGPRX3 SPRED3 KCNQ1 MSANTD3 FRRS1 NUDT7 ANK2 PALMD HPCAL4 SAA2 ESPN TNS3 SLC44A3 FOSB MKNK2 ACKR3 MDM2 NMU TMEM158 KCNB2 ARHGEF37 IL1A TNS4 TMCC3 CGNL1 IRAG2 SLC29A2 SPDEF MUC15 ZFP57 FSTL1 CNPY4 SECTM1 GDPD5 PSTPIP2 TMT1A MYH15 SMYD2 OTUD1 CASKIN1 ZBTB7B IFITM3 PLIN4 CCDC169 UGT1A6 RAB3D TNFRSF6B JMJD7 VASH2 TM7SF2 P2RY1 ENPP4 MFAP3L SCARF2 PRKCH SPOCK2 SUSD5 SYBU KRT34 ZDHHC23 PLS1 PIK3IP1 OLAH ECSCR TRAF1 APOE SLC7A4 FNDC3B KANK3 KLF10 PROM2 MANF FAM8A1 GPX8 CELSR3 LRATD2 DAPL1 HSPA5 SLC5A1 ATP8A1 WNT9A TRIO PCOLCE PGM3 ARHGAP31 GSR TMSB15B SEMA4A ABCA8 TMC5 DLGAP4 SNAI1 TNC PHLDA2 GNG2 ASAP1 CACNA1G TCEA3 ZNF524 ZMYND15 PPP2R2C SH3YL1 BLTP3A ADGRF3 PGPEP1 ANK1 SSUH2 SYT12 ZNF697 SEZ6L2 SYPL2 GADD45B ITGB2 FAM171A1 RARRES1 HMOX1 COL8A1 IL1R1 UNC13A FERMT1 RRAD SLCO4A1 SOWAHB SYTL2 FHOD1 AFAP1L1 SLC7A11 EPHB3 DBN1 TSPAN7 IGFBP3 PCBD1 FGFR3 PALM2AKAP2 SYNPO EML2 VWF RHOBTB1 ACHE IKBIP ALDH5A1 CREB5 SLC25A4 KIF12 NEURL1B SLC22A4 HOXB7 KCNK6 GYG2 LRRN1 THBS2 RNFT2 CXCL2 TTLL7 RABAC1 CLIP4 NT5DC2 DIXDC1 CITED2 HSD17B8 TSPOAP1 CDYL2 PLCB2 SP140 MATN3 TGFBI LGSN NCKAP5 RHPN2 TGM2 MC4R CACNA1I GNA15 MBOAT2 MOV10L1 TFAP2C CUX2 CRYBG2 PDLIM3 SLA TLL1 MYH9 NGF MRAS INPP4B PARD6A TRIM22 ZBTB8B PSAPL1 SRGAP3 CRACDL GOLGA8K CYP24A1 ADAM12 ZNF827 ZNF365 FYB1 DNAH5 DNAAF11 C1orf226 PEX11G PHACTR1 SLAMF8 CFH ABCA1 SMIM10L2A BHLHE40 P4HA3 PNCK NT5E ZNF281 PLD5 ESR1 HOXB2 PIWIL2 CLCA2 TMPRSS4 NCOA7 NCK2 ASPHD1 CYP4X1 IFITM1 CNTFR UPK3B TLNRD1 DDAH1 SERPINI1 HMCN1 SLC25A37 CGB7 NET1 ILDR1 EFEMP2 TRABD2A C3orf52 IMMP2L PDLIM4 ATP8B1 SH3PXD2A HSP90B1 DYRK3 LGALS1 KCNS3 C4B NINJ1 WNT5A SLC25A18 SOX6 ABL1 C1R GPAT3 CTSD RUNX1 BIK PRODH AR GRK5 RNF19A SVIL SLC9A9 PRR15L RAPGEFL1 CRACR2A CREB3L1 MMP28 DKK1 SLC7A8 IER5L TAGLN RASSF5 PLEK2 ZNF354A TMEM125 KRT19 GRAMD1B UAP1 TRIM16 DNER ADRB2 CAPN8 TM4SF1 TGFBR3 LBH PRRG4 KCNJ5 UCN FTSJ1 SLC25A22 SSBP2 SGPP2 ETV4 VCAN GCAT DUSP4 ODAD2 SIRPA SLC22A17 ASCL2 PLEKHB1 CAVIN2 OTUB2 ACBD4 TTC32 FLRT3 EVA1C LRRC75A SLC4A3 SMAD7 CHST1 GADD45G GRHL1 IGFL2 PINK1 KCNN4 BTG2 MFAP5 VGLL1 LRRC17 EEIG2 HPCAL1 COL13A1 GKAP1 NRARP KDELR3 IL20RA CTNNB1 CHST4 REXO2 WNT6 UNC13D TMEM44 SH3RF3 VDR PSD4 MISP3 CA9 DAG1 ADGRV1 TSC22D1 GPER1 ACBD7 NREP COL4A1 JARID2 BMF SLCO3A1 RPS6KA2 SOX9 COL6A2 ATP8A2 TBXA2R PLOD2 TM7SF3 SMOC1 ZBED2 CLEC1A UBALD2 FOS FMNL3 PRR15 MEFV PHETA2 PCDHB14 P3H1 TNFRSF19 MUC1 HYOU1 PPP1R3C ZBED3 NME4 IRF9 SLC67A1 TUBA1A IGF1R MIF4GD MYB KIF3C KLHL13 SEMA3B IGF2BP1 ITGA6 ERRFI1 TREM2 KLHL30 DNAH10 HRH1 TMT1B DMRTA1 FAM114A1 SNTB1 PDE9A CRLF1 ECM1 LRRC75B PRSS3 PTPRN THY1 MARCKSL1 NOXA1 ACTN1 TMEM178B IL31RA ADAM8 VTCN1 ST3GAL4 DCXR CDHR1 WNK4 ADAMTS10 VPS37D TMEM132A BBC3 HSD11B2 KLHDC8B NEURL1 SLC22A3 CCDC102B VAV2 PDPN FSCN1 DENND2B PPP1R14A ANKLE2 GPM6A NPR3 FBXO25 CCN1 TRPA1 GPR68 PCBP3 NUAK1 BAZ2B GREM1 POU2F2 NRIP3 ARMH4 BICDL2 BMERB1 GABBR2 COL17A1 SLAIN1 TARS3 NCCRP1 CDK14 HLF PLA2G2A FIBCD1 LPCAT2 HOMER3 BCAT2 CCDC3 IFFO2 CBX7 PCOLCE2 LRRK2 RHPN1 SERPINB2 DERL3 FAM124A TMPRSS13 CDA C11orf71 RARRES2 PSMB8 VLDLR ARRB2 BEX2 GPR161 ALPP LUZP1 RXRA STAT4 NKD1 SLC48A1 GPR176 RAB17 CRABP2 CYP4V2 LAMC2 ACSS1 POLM MOB3B ARHGAP21 FUT4 HS3ST2 RORC SERPINE1 SACK1E KCNJ15 STON2 ITGB6 ZFP92 AVPI1 SHISAL2A TSPAN33 ATP2C2 AMIGO2 CALD1 NOTCH3 IL32 PHGDH HPGD NR3C2 ARFGEF3 FOLR1 NPR2 PDE4A FUCA1 KIAA0319 ZC3H12A TSPAN1 MESP1 DCDC2 BCAM EBF4 CKB AHSG ACADL H2BC9 IFI30 UGT1A1 CYSRT1 ZSCAN16 FAXDC2 ANGPTL4 MAMDC2 IER3 GFOD1 TBC1D19 ANKRD36C MFAP2 WNT3A KRT7 SNAI2 SEMA3E PIK3R3 OPRL1 KRT6A CYYR1 THBS1 NINL SH3KBP1 HOGA1 ZSCAN31 LY6E LRRC8C GALNT14 ARID5A IRF1 EFNB2 TRIM47 KCNJ2 PDXK APCDD1L RASA4 IMPDH2 SMPDL3B ADA SSH1 KRT78 SOBP IL11 NLRP1 LHX5 REPIN1 HPSE OPRK1 TMEM238 PTPRQ PCDHGB5 CEBPA KIAA1549L GABRA2 PLAAT4 APOL6 RBP1 RAB38 LOC102724428 CCDC9B APLP1 DHRS9 KATNAL1 TPM1 FGR STK38L SYDE1 DNAI7 DOCK10 GBP2 N4BP2 ETV5 WNK2 GSE1 DUSP6 SOD3 JAG1 RHOU DLX1 OSCAR LTC4S RNASET2 TEF TLR2 MVB12B RASAL1 FREM2 PSMD2 LMCD1 IKZF2 ESRP2 ITGA5 CD44 FOXD1 ACTBL2 SULT1A2 BMPR2 HSPA12A WFDC2 CYP27C1 SAMD12 KCTD11 LOC102724652 CCSER1 SNTA1 CST6 BDH1 TES MAML2 LAMA3 FBXO15 LY6D WNT7A FNDC4 POPDC1 IGF2 BST2 ECI1 CAMK2B TANC2 C2orf15 AIF1L FBLN7 STX11 REEP2 PTPRF PROB1 FBN2 SAMD5 PCCB ARHGAP29 MT1X SLC6A17 NOTCH1 MUC16 CXCR2 SULT1A4 ANGPTL2 TGFBR1 IL33R BBOX1 ALDH3A2 SLC7A5 PTX3 SMARCD2 NIBAN1 PIR SERPINB3 NKX3-1 BIRC3 GADD45A FLG FCGR2A ZFP69B LIPH ARRDC1 GRTP1 PLEKHG6 CYP26B1 HAPLN3 PORCN KCNAB2 PTGIS TWIST2 ISL1 GOLT1A LHFPL2 AKAP12 TMEM130 CDC42BPG STX1A CHST11 GLRB CD14 MANSC1 ARFGAP1 IP6K3 HLA-DMB ADGRA2 ZG16B FAHD2B NECTIN3 TP53I3 TRNP1 ITPRIP CLU CRISPLD1 KRT14 RNF225 SPOCK1 SERPINE2 ZBTB7C ETS1 SLC16A7 INPP5D FRMPD4 NKPD1 EVC MCCC1 EPN3 SLC35C1 DNAJC3 SLC38A4 IL1RN CTSB PROC ZNF662 ST3GAL1 MGAT5B SRPX ALDH6A1 GUCY1A2 SLITRK5 GALNT5 CCDC80 CAMK4 MGARP GAREM2 CAPN6 DAPK2 SVEP1 CHGB CXADR SLC16A6 FAAH2 PDE3B GPR37 SSR3 BID BLNK COL9A2 HS3ST6 FSD1 TMEM154 FTH1 HSH2D GCLC FOXA1 SLC16A4 HSD17B3 ETV1 MARCHF4 RARG NEDD9 LPL ADAM19 SULT2B1 CAPN2 SMURF2 ALOX15 GPC2 ZEB1 TMEM52 RAB7B DIRAS1 CSPG5 CMTM3 RHOV TJP3 PLAU DISC1 HES4 SLC2A4 TRIML2 PDIA5 SEMA3C NOG TXLNB ITGB4 FGF1 KCNJ12 GGT5 WNT4 IFITM2 RAB3A TNNT2 CD274 PMEPA1 MROH6 OCLN TIAM2 CFAP300 SGK1 PTPRR RASGRP3 PRR16 CYP1B1 PHLPP1 SPRR1B L1TD1 MKX ITGBL1 PELI2 S100P LMBR1L GALNT15 EVPLL SLC47A1 KIFC3 PLA2R1 TMEM45B MMP9 MAF SFRP1 TCEANC LMO7 STX2 LAPTM5 C4A INSYN2B AQP3 NKX1-2 LAMA1 NFKBIZ EGLN3 CCN2 KRT16 CTHRC1 PDE6A KLHL35 CHST15 RGCC KIF21B LRP12 PIK3CD RAI14 GNB3 ADAMTSL4 MCAM TTC9 RNF144B NRP2 PID1 AKR1B10 B4GALNT1 TESK2 GLUL ARMCX2 ECI2 TMEM170B GEM COL1A1 SUSD2 VILL DEPTOR DAAM2 MMP2 JAG2 SPRED1 PODXL FYB2 CA11 KCNJ16 RBBP8NL ABTB2 DGKA SLC19A2 PRSS16 ITGB1 TENM2 ADAP1 RAPGEF2 BSPRY PRKG2 STAP2 MMP19 THBD PLGLB2 PDCD1LG2 FGL1 TLCD4 ARVCF DLK2 COBL WDR91 LRAT SH3TC2 PTPRH CGN SH2D2A NDRG4 ADGRG3 SETBP1 SSC5D ZNF467 DNAJC6 SERPINB4 GFRA3 SYT11 KRT15 FZD8 KIF5C OSBPL8 TAGLN2 SELENBP1 DMGDH SAMD14 TMCC1 RFTN1 PGM2L1 ATAD3C JCAD RIMS4 CADM4 DPP4 GLIPR2 FOXE1 PPFIBP2 KLF15 MAML3 CRELD1 RALGDS TMEM255B RHCG RAB25 RIMBP3B L1CAM ALOX5AP PCDHA12 LLGL2 MATN2 PADI1 MTSS1 ATP6V1B1 HAS3 GLDC TRIL CCNA1 GJB2 DHRS3 SEC23A ANTXR2 PIK3C2G CDKN2B CDH11 MRAP2 RASSF6 DYSF HDAC9 ATG4D ADAMTS12 AEBP1 SERTAD2 MDFI RDM1 SHISAL1 DSE ADAMTS6 FLRT2 MINDY1 ENTPD8 INHBB LYPD6B TXNRD1 PRICKLE1 DHRS13 BTBD7 CLDN1 ETV7 FLNC ROS1 SLC9A5 HCAR2 EMP3 TMEM263 MGLL SLC29A4 IGSF10 MEIS3 LHX6 DUSP9 NOSTRIN PROS1 MORN3 DLC1 ASL ZNF469 PKP2 SLC13A3 TFPI2 RAP1GAP2 MYOM3 SGSM1 PCDHGB2 VMP1 MERTK TYMP PCDH9 ALPK2 AMTN SH3GL3 BMP1 MAP1B UGT1A7 HES7 ARHGEF40 PSMB10 PRKCD EPHA10 PLXND1 ARHGEF10 PCDH7 GRAMD1C CHSY3 ST6GALNAC1 ROBO3 AREG TEC PEG10 LOC102724560 LAMP3 RGMA TNFRSF10C IL12RB2 SMURF1 NMI POU2F3 PLAT ZACN ADGB BBLN GOLT1B TENM3 CCN4 AMOT IRX2 C10orf67 GBP4 TRIB3 FLI1 IGLON5 MYLK LIPE ITGA4 PRSS23 XKRX SLC22A23 NUPR1 ARG2 USPL1 SYNGR2 RHBDL1 ROR1 UBE2L6 ACOT11 PAPPA ERICH5 CCDC88C SYTL5 CFAP251 PRKAR2B TTC39A DAAM1 LFNG LCN2 GRHL3 PTCHD4 AREL1 CSF2 CEL MELTF KLF7 CD59 CCDC74A GOPC BOC RASEF NCS1 HSBP1L1 TBC1D8 ENPP2 RAB19 CLDN4 AGR2 NFE2 KRT6B PAK3 DLX3 KIAA1755 ADAMTS1 PCDHA3 PI3 PDGFRB TMC7 CTH DMBT1 FOXC2 C6orf132 PCDHGC5 C1QTNF2 CYP4B1 ADAM15 F2R FZD10 BCL6 JUN PRICKLE2 PHACTR3 CSF1R IVL LRRC8D SERPINB9 FLVCR2 MSRB3 XG CEP170 PTGES PPARGC1A GDF6 BACH2 STK10 HTRA3 PNPLA3 HOXB3 TTC39C MCMDC2 EFNB3 TEAD2 ALDH3B2 MAP7D2 SLC22A15 ELK3 ABCG1 DNAJB5 EPDR1 NEK11 FAT1 HECW2 CRB3 RDH16 CXCL5 RASA3 ROBO4 CTIF KLRC3 DBNDD2 CTSH MPV17L FOXL1 OCIAD2 MAPK8IP1 SPOCD1 DACT1 IFIT2 TIGD3 P4HTM RAB20 SIDT1 TMC3 SORL1 ANO1 ORAI2 USP2 RNF208 RUNX2 ATP8B3 MTSS2 LY6G6C CHODL CFD OTULINL NTNG1 CCDC40 CYB5A ABLIM3 ZNF704 HOXB4 RYR1 NR4A2 SP6 SLC39A10 VSNL1 LIMK1 SLC46A3 MTHFD2L ANGPT1 CALU ZNF532 MYO7B SCD5 DUSP19 RIN1 TENM4 FAP DMTN LIMA1 DUSP10 WNT3 CYTH1 H2AC25 RTL9 PLEKHF1 FXYD5 SLC38A5 ZNF750 KHK B3GLCT RBM24 SYK MGAT4A PSAT1 FN1 FOXO6 SH3BGRL3 NEXN AFF3 TACSTD2 CLDN7 PLEKHN1 SLC47A2 FBLN5 AZGP1 CERKL ADAMTS7 TBC1D30 ZNF620 MAFB TMEM38A APBB2 MAOA SMOC2 ETFDH PNPLA2 TRAP1 SLC2A12 PLK3 GPC4 LRIG1 LDLRAD4 PLEKHA6 COL4A2 COL27A1 MAP3K5 EPHB2 LRRC8B NQO2 PSCA ANKRD35 HSD3B7 CCL20 ELL3 PYGO1 FAM219A C1RL IRAK2 RNF39 WIPF1 SLAMF9 ENTPD3 ULBP1 MMRN2 IL7R SULT1A1 PTPRB DAB2 ANXA5 ANKRD29 GBGT1 EPCAM NOTCH4 MYEF2 PLXNA2 RHOC PDK4 CDKN1C GPSM3 TBX18 ITGB3 PRSS27 MCRIP2 LRRC26 GPM6B RALGAPA2 PHLDA1 FOSL1 PHYHIPL ANKRD36B NPR1 IRAK1BP1 HCAR3 ARHGAP40 TNFRSF12A MN1 SAMSN1 PDGFC PRKCE RETREG1 PCDH1 BCOR MAPK8IP2 SAMD10 MICAL2 PLAAT3 CAPS2 MAFF GSDMC SACS DOCK2 GLI2 ZNF853 CCDC184 AGBL2 HES2 DNAJB9 PDLIM2 CX3CL1 ANO6 RNF223 REPS2 MYZAP EFR3B SNAI3 SLPI PCDHGC4 SLC27A6 GPC1 CORO6 ADORA1 ARL4C RERG KLRG2 PTPRE PAG1 DDAH2 ADGRL4 E2F7 CLDN3 SLC34A3 CSRNP1 CEBPD PCP4L1 VAV3 TNFSF18 SAA4 FHOD3 SPRY4 POM121L2 ACSL5 RNF217 CERS4 DOCK4 FMOD SLFN5 DCHS1 ENC1 KLK10 GDF15 GPR4 TM4SF19 PLEKHA4 ST6GALNAC2 SLC45A4 APOL1 SULF2 SCNN1G STC2 GPD1L DACH1 GMPR GPC6 STOM SEMA3A ALDH3A1 RNF175 PRKACB SLC7A7 CPVL MAN1A1 CRIP1 SVIP EDN1 SLC8A1 GALNT10 FIBIN MACC1 GSAP IMPA2 PLCL1 ZNF774 C1orf115 ITGA2 NUP210 EDN2 NCF2 ADGRE5 TICAM2 TGFB1I1 UNC5B CPT1A G6PD NETO1 E2F2 ARHGEF16 DNMBP SMIM10 EVA1A APOBEC3F ERVMER34-1 BKGD CGB8 MYO5C RRAS NGFR ADAP2 CACNA2D3 KCNMA1 CA12 LOX CD55 TWF2 CPAMD8 LHB BICDL1 CKAP4 NID1 CAVIN3 FDXR CNNM3 BHLHE41 THRB RALGPS1 ZBTB47 PLA2G4D PDZK1 REEP6 ITGA9 CLDN16 TCN2 ADIRF KLHDC8A NOL4L MARCO SCEL KIAA0408 PCDHGB4 ENTPD2 CSTA PTPRK ZSWIM4 ERP27 INAVA FGD3 PGM2 TOX GALNT16 PRDM8 FKBP1A TBX3 SLC35F3 FRMD5 FANCE CASP4 SLC13A5 HERPUD1 ODAPH FOLR3 MEGF6 PLEKHO1 ARSI MEDAG PAPSS2 FAM171A2 MGST1 CD101 TLR5 SOX4 PPP1R9A CXXC5 TUFT1 IL24 SDC3 ULK3 MAGEH1 GAS1 SELL PREX1 WNT5B TRPV4 C2CD4C ANKRD22 PC EML1 NECTIN4 SPATA13 TP73 FAM167A ITGA7 GSTA4 PTPN21 CPT2 SKIL DENND1C PDLIM7 TTLL1 GGT6 TUBB3 SEC24D IGFBP7 ST14 HSPA4L ADAM23 STEAP4 CRMP1 LIMD2 AIDA EPHB6 LGALS4 TMEM79 RGL3 FGF5 PRSS22 CMYA5 ATOSB PLEKHO2 PTGER4 DENND3 GPR143 AGFG2 MAOB GCH1 BRSK1 PDIA4 ACADSB TNFSF11 MSC SMTN GRB7 ANKRD2 ASS1 SORCS2 XKR6 PRSS12 YPEL4 PLD6 NSUN7 MT2A CFB ZNF219 FZD5 SLC19A3 ZBTB38 DLX4 ZEB2 RAB3B LCE1C IFIT3 GPR3 CREG1 VSTM2L NAV3 GABRE RINL EHD3 SESN3 DRC10 ATOH8 MEIG1 GK CSMD3 COL16A1 MAGED2 CDK5R2 DUSP5 MAP2K6 ZFP36L1 PTGS2 DISP2 F3 VIM ZFP36L2 ALDH1L1 KLHDC9 THSD4
Column: 12931_2018_861_MOESM1_ESM.xls-Supplementary_Table_S1-Table_S1_Genes_differentially_expressed_FDR-corrected_p-value_0_05_in_TGFB1_group_compared_to_vehicle_control_group
Caption: cellular processes that may be affected by the observed down-regulation of ESR expression by TGF-β**1**  Table S1. Genes differentially expressed (FDR-corrected p-value < 0.05) in TGFB1 group compared to vehicle control group. Table S2. Genes differentially expressed (FDR-corrected p-value < 0.05) in TGFB1 + E2 group compared to vehicle control group. (XLS 479 kb)

Genes (2158): TMEM45B AMIGO2 PEX11G IRAG2 KRT6B FOXA1 ZFP36L1 ITGAV RASGRP3 MERTK GK TMEM170B WNT7A PDGFC ELF3 NECTIN4 COL6A2 PIM3 CADM4 ARMH4 CHST15 SLC13A3 ADAMTS12 MATN2 TH MEIS3 TIPARP IKBIP GRK5 SAPCD2 CDC42EP2 MN1 TENM4 HSBP1L1 MCMDC2 KLF7 SPARC OCLN ADAM19 PI3 PTGS2 ASAP1 TRPV6 SLCO4A1 SLC67A1 SECTM1 CTNNB1 GRB7 CAMK4 ADGRG3 CORO2B MEIG1 MFSD12 PDGFB PPP1R3C PIWIL2 GALK1 AIFM2 MESP1 ZNF354A PRKAR2B CEACAM1 HS6ST2 TMEM100 CASP1 CXADR PSME1 ARMCX2 PTPRR TM4SF19 F2RL1 CMTM3 ROBO3 KRT23 SEC23A DTX4 AMTN OPN3 CPA4 FN3K IGSF10 EFNB3 ADAP1 SLC13A5 KDELR3 KCNN4 ITGB5 CACNA1G STARD5 EDA DENND1C ADAMTS14 CALML3 PRSS27 ADGRE2 SEMA7A RIN1 CYP1A1 MUC1 CA11 CD14 ARHGAP27 MTSS1 MCFD2 HS3ST6 IRF9 RAET1E PRRT3 NDST1 CRELD1 MIF4GD ISL1 C11orf71 DCBLD1 UNC5B SYT12 BMF RAB27B STARD9 SULT1E1 LFNG BTC TMC5 ZNF704 USH1G PLIN4 PLEKHA7 TSPOAP1 IFITM1 POLM NME4 GPER1 SEMA4A ZFP36L2 NOTCH4 ZNF532 ACOT11 PRSS3 PLCL1 SLC16A6 AIDA AREG PRKCH PORCN COBL TWF2 NEK11 OPRK1 TCF7 B4GALNT1 FGF5 STRIP2 SLC38A5 LMO7 NT5DC3 RDH16 COL1A2 TMEM139 UBXN10 GFRA3 FAM124A TUFT1 HCAR3 CLIP4 HOXB2 BICDL2 VLDLR BMP1 IFI30 SLC22A15 DNAJB9 FGR CLMN CYP4B1 CSMD3 TMED7-TICAM2 IGFBP4 INAVA PRKCD LIMK1 LBH RASGRF1 PLS1 S100A11 PHGDH AKAP12 ASNS SCARF2 RDM1 ABTB2 TNFAIP6 RNASET2 GDPD3 DPP9 SLC7A8 NINJ1 ACOXL NRP2 MRGPRX3 NCF2 ATAD3C SLC7A4 SLC5A1 P4HA3 MSC GSDMC SYT13 MKRN2OS ASCL2 IGFBP2 ETV1 BHLHE40 SGSM1 RARRES1 SLC2A6 CLU RASA4 PLA2G6 PIK3C2G COL5A2 SLC29A3 JAG2 EPB41L4B OSBP2 HES4 GNA15 PDE4B TSPAN5 PADI2 ZNF281 NREP SLC29A2 GNAO1 MEDAG ATP6V1B1 KCNK6 AZGP1 REEP2 CSF3 SPDL1 HHIP OLFML2A FBXO15 PHLDB3 TSLP MRC2 EPHB3 ADAP2 NEK6 MAP2 LRRK2 CYP26B1 DOCK8 FAM8A1 C11orf52 GALNT10 RMND5A CSPG4 CA9 PTCHD4 PIK3IP1 CEL COL22A1 MKNK2 HMCN1 MEX3B NOG TMEM200B CTH SOWAHC SHISAL2A DYSF ALOX15 DOCK10 ABLIM3 GALNT15 PLEKHA6 PRR16 NGFR SLC27A2 UGT1A1 ERBB3 FNDC3B LPXN HECW2 KLRG2 NR4A2 PTX3 MPP2 SH3RF3 NUAK1 LRIG1 FAM171A1 PDE9A EDN2 CYYR1 PRRG4 RNASE7 MVB12B ITGA4 B3GLCT MGAT4A GSTA4 ECSCR LY6D CYP2S1 CA12 DUSP4 ULBP1 INHBA FILIP1L COQ8A CLEC1A TGFB1 DLX3 FGL1 FOLR1 HOXB4 SP140 CCN4 TIAM2 ASPHD1 C9orf152 PALLD CGB5 VSTM2L PCCB TENM2 TLL1 NMU CGB8 THBD PNPLA3 OPRL1 SLAIN1 ANXA5 VMP1 L1CAM AQP3 TTLL1 IRF5 SAMD12 FOS C2orf15 SELENOP ASAP2 DUSP9 NOTCH3 ZSCAN16 BAZ2B SULF2 LAMB3 ARHGEF40 SLC47A1 ADGRE5 TLR4 IRAK1BP1 RASA3 PGF NMI E2F7 USP18 CCDC40 EPHB2 CHGB P2RY6 TEAD2 ATXN1 C1orf210 HERPUD1 PLCD3 ACSL4 TNFRSF19 NSUN7 CHSY3 DMTN RUNX1T1 NHERF1 ITPRIP CDH2 A4GALT CLYBL GCNT4 RYR1 CFAP300 DLGAP4 CDK5R1 RRAD ADAMTS6 GABRA2 PODN SH3KBP1 RHBDL1 LOXL2 STC1 IRAK2 ARHGAP40 PGPEP1 ATP2A3 FLVCR2 TTLL11 NQO2 CHST11 ATP6V0E2 LGALS4 WDR91 GABRE MFAP3L NKPD1 TPST1 PLAAT4 ENKUR CD101 FOSB GAREM2 COL16A1 NQO1 LIMD2 KIF12 ACSL5 FGF1 SULT1A4 LLGL2 GALNT5 MTHFD2L ADGRV1 ABCA8 TUBA4A PROS1 PDLIM4 GPSM3 EXOC6 NPDC1 SAMD10 C1RL TARS3 TREM2 PSMD2 KRT34 KRT14 ECM1 SETBP1 BMP8B SMPDL3B FIBCD1 ST6GALNAC2 STMN3 SPRY1 ADAM15 CPT1A SYNGR2 COL21A1 LIPE SLC25A18 TRIB3 LYPD6B AREL1 FGD3 FBN1 SYPL2 ACKR3 FLG GJC1 CYTH1 TMC3 NOL4L UAP1 CDC42EP4 EVA1C KCNJ12 CLDN1 DLX4 FOXC2 AADAT DZIP1L SPRED1 SOX4 GPM6B NIBAN1 CAPS2 ABL1 PDGFA TNFRSF6B ACP3 VSIR GAREM1 TES ZNF219 SAMD11 PRICKLE1 SPOCK1 ZBED3 SYNPO ARFGAP1 GREM1 CAPN8 TMEM184A ZNF467 LXN BRSK1 GALNT16 TRAP1 GPR156 HOMER3 PNMA2 CTHRC1 ADGRF4 TRIML2 PHETA2 BSPRY CTIF PDE4A IL1RN TFAP2C TNFRSF10C RNF225 SH3RF1 MFAP2 STK38L SPOCD1 ACTBL2 CFAP251 SLC9A9 CALU KCTD4 TOX CLDN4 SPTSSB CSF2 AKR1B10 GPR37 BBLN VSIG10L BKGD KLRC3 FTH1 DAPK1 ENG TMT1A HPCAL4 FBLIM1 XKR6 RXRA KIAA1549L SOD2 ZEB2 STEAP1 ROR2 NETO1 HSD17B8 DEPDC7 EFNB2 LAMA4 MICAL1 POU2F3 MSANTD3 RHEBL1 DAAM2 RAP1GAP2 DNAH10 COL5A1 MMP25 SSC5D TCF4 MMP13 CTSD DIRAS1 SORL1 SEMA3C LCP1 CYRIA DCBLD2 FOXN1 TGM2 PPP2R2C LGSN NT5E THEM6 IL15 DOP1B TNS3 NALCN TNS4 EMP3 ADAM8 SPHK1 H2BC9 CPT2 RETREG1 PROSER2 SIGIRR PGM3 HOGA1 SLC52A1 ADAM12 CHST1 LARGE1 C10orf67 FKBP1C TANC2 RHOV SOBP FZD10 PLIN5 MYO7B ZNF620 MMP19 ACHE HES2 IGFBP7 IL24 GOLT1B SORCS2 ARMC9 DBN1 NTNG1 TMSB15B CCDC106 NID1 RASEF CLCA2 HS3ST2 BCAT2 PLD6 P3H1 TYSND1 NPR2 ADA FRAS1 CGN SH2D2A DHRS13 SELENBP1 RHPN1 TPM4 MFSD6 KLF15 PKP2 ILDR1 NET1 UST ALDH5A1 PADI1 NACAD TMEM92 BCOR RNF144B PCDHGB5 SLC7A7 ALDH1L1 CHRNA9 PPL IL36RN RIMS4 GOPC COL9A3 CAVIN3 DNAI7 PLEK2 ESR1 CYP4V2 NDRG4 CRACR2A ZSCAN31 ANKRD22 RCSD1 GPM6A PLD5 BDH1 CDH13 PTPRE CDKN1C TTLL7 ANXA9 TLR3 DMRTA1 GABBR2 RTL9 SLC29A4 ZFP57 PAK6 VAV2 ITGBL1 CKAP4 RHCG FCGR2A MUC15 SLC6A9 SMTN RASSF5 HPCAL1 FKBP1A HPSE NOSTRIN JMJD7 GMPR APOBEC3B DNAH11 E2F8 GAS6 TULP1 IL6R WNK4 ASS1 SHROOM4 SDC3 PCDHGB4 SFXN2 PARD6A GDF15 LIMA1 SRGAP3 DUSP5 KIAA0319 ANK1 ZBED2 TAPBPL TGM1 FRMD6 ANPEP UCN LHFPL2 IFIT3 TBC1D8 GOLGA8K RASAL2 PSMB8 RSPH1 ZG16B KRT19 PTAFR ADGRA2 IL20RA CCDC9B RDH5 SEZ6L2 ZBTB7B TP73 RTN4RL1 EVC PSAPL1 PPARGC1A SNTB1 TMEM178B MSANTD3-TMEFF1 CDC42BPG DNAJB5 TLR5 PCOLCE ORAI2 MYEF2 DACT1 JCAD KATNAL1 TMEM52 PLEKHO2 SRPX PLCB2 GRAMD1C NUDT7 NLRP1 PC C4A CHODL KIAA1755 TRIL HDAC9 STAP2 FOSL1 FCRLA NFKBIZ ABCA12 PLXND1 IGLON5 PLEKHH3 AGFG2 CAPN2 PHLDA2 KLHDC8A FTSJ1 FBLN5 MARCHF4 PRR15L DCHS1 CXCL10 BMPR2 SYK SPOCK2 PINLYP NGF PCBD1 GUCY1A2 CSPG5 TTC32 CXCR2 LDLRAD4 CCN2 MAML2 CRYBG2 ZBTB38 CTSB MMP3 ABLIM2 RNFT2 NKX1-2 ARSI ST14 TRO CCDC3 MYBL1 CELSR3 CXCL2 TLR2 EPHB6 COL6A1 NCKAP5 OSBPL5 DPYD RIMBP3B C1QTNF2 PDLIM3 SEMA4D CUX2 LHB TENT5B RALGAPA2 DBNDD1 RNF217 SCNN1G SNAI1 IL6 PTPRF MLXIPL ETV5 ETV4 NLRP3 PLK3 CLDN19 KLHL30 PCDHGC4 LMO2 MEFV SSH1 SNTA1 KCNS3 PDGFRB DIXDC1 SLIT3 MMP28 TSPAN1 MTSS2 NFE2 RAB38 TMC7 MAPK8IP2 SYTL1 ARL4C POM121L2 SYT11 CNR1 COL1A1 SLITRK5 SEC14L2 CDYL2 ABLIM1 IER5L HES7 IL31RA TUBB3 TSPAN33 RGL3 KRT16 GRHL1 BTBD19 RAI14 SERPINB4 NPM2 CALML5 JUN DGKI TPM1 AEBP1 FIBIN RUNX2 ENTPD8 CXXC5 MTCL3 PCDH7 MAN1A1 ADRB2 GGT6 PAG1 DISC1 BTG2 FMNL3 IGFL2 GALNT14 FBXL7 GGT5 SLC4A3 ARFGEF3 PLEKHN1 XG TNFSF14 PINK1 SMARCD2 CD59 SLC39A10 TM4SF1 APOL6 CYFIP2 TNS1 DUSP19 ATOSB PTPRB PIR H2AC25 DOCK4 SMURF1 BBC3 KAT2B ACSL1 CST6 ITGA11 CKB PLEKHG6 ADRA1B GAB3 SLC26A2 PRICKLE2 COL9A2 PPP1R14A NECTIN3 C1orf226 ZBTB7C TTPAL MYZAP MANF ERICH5 BOC TSHZ3 HCAR2 GLI1 RNF175 CSF1R GPAT3 HTR7 AFF3 UNC5D SCEL GPC2 SGPP2 COL7A1 CCN1 FYB1 SGK1 SAA2 CSRNP1 RALB COL13A1 LAMA3 HLF SLC19A3 LGR6 LARGE2 GLDC LRRC8C POU2F2 GALNT12 OLAH FLI1 TIGD3 TAGLN2 DHRS3 ANKRD29 MRAS CORO6 AK9 SLC45A3 CHI3L1 SLC6A17 FXYD5 CAPN6 UNC13A TXLNB SCG5 TBC1D30 WNT4 IMMP2L GKAP1 KCNMA1 PRR36 PCOLCE2 ODAD2 SLC16A14 FXYD3 EBF4 PCBP3 P3H3 ID2 TMCC1 FMOD AGR2 ZSWIM4 DNAJC3 ENTPD2 RUSC2 CPAMD8 KREMEN2 RHPN2 TRNP1 WIPF1 CELF2 HSPA12A SLA SEMA6B NNMT RAB17 ENC1 AMN ITGB6 SUSD2 CHST2 CAPN5 ARRDC1 ZBTB8B IRX2 ZC3H12A GRAP2 PTGER4 SYT1 PLA2R1 AFAP1L1 GLUL PDE3B L3HYPDH AR UPK1B DCXR RND2 DEPTOR SMOX CNNM3 CERKL PREX1 MAGED2 SYTL5 PLAAT3 POPDC1 PRKACB LOX CCDC184 CYP27C1 GNA12 SVIL PTGIS THBS1 DNAAF11 PLEKHB1 MGAT5B DACH1 TM7SF3 EEIG2 PPM1H GJB2 KLK10 TUBA1A GCAT PPP1R9A PRSS8 LRRC75B HSF2BP SEMA3A CITED2 DBNDD2 TNFSF18 DDAH2 TCEA3 MAL2 KRT7 VCAN ACADSB AVPI1 MAOB DOCK2 ANTXR2 ANO1 KIF5C INPP4B SH3GL3 JARID2 LRRC17 LPAR5 HMSD RNF208 GPR68 CDA HSPA4L P4HA2 NEURL1B GPR160 ALDH3A2 USPL1 UGT1A6 C5orf46 INHBB EGFL6 NPNT PCDH9 FSTL1 USP2 RBBP8NL CEBPA PYGO1 FAHD2B SLC7A5 ECI1 EPHX4 ARHGEF18 ANKRD36C SVIP TESK2 ARID5A ADCY7 SLC22A17 EREG THSD4 KIF3C SCD5 STEAP4 EFR3B CRABP2 APOL3 MMP14 VWF LTC4S ANKRD2 TMEM79 ANKRD65 DISP2 FA2H C3orf52 G6PD FAXDC2 PTPRH PODXL CDC25B CDHR1 RAPGEF2 ABL2 BACH2 ARG2 ESPN NRIP3 APOE RERG MUCL3 CCN5 NRARP IGF2BP1 NCOA7 ADAM23 DENND2B BID RBMS2 TMEM255A SLC16A7 MGST1 SYBU QPCT GFOD1 UCN2 SLC25A4 RAB3B IP6K3 LTBP2 CEBPD LRRN1 CAPRIN2 GADD45B SNAI3 ADGRF3 ANK2 GRAMD2A SSBP2 FAT1 TRIM22 DLX1 PCDHGB2 KHK CHML RBP1 CERS4 OTULINL SH2D5 MMRN2 TMPRSS4 MYO5C GPR85 ANKRD35 TRABD2A DAG1 S100A9 HYI ROR1 NR0B1 KLHDC8B GLIPR1 GP1BB CCDC121 C2CD4C ADAMTS10 ACBD7 CCL2 TMSB4Y UGT1A7 TRIM36 DUSP10 GPD1L CNPY4 TXNRD1 FBXO25 WNT6 PDIA4 ANKLE2 CD44 PCDHA3 CRACDL RNF223 HOXB7 PHYHIPL ATOH8 PSD4 HR ZMYND15 ZNF569 MAP7D2 THY1 KIFC3 TENT5C MGARP TMEM45A IMPA2 ATG4D ARVCF RASSF6 SOWAHB SERPINE1 ZNF524 IGFBP3 SH3YL1 ALOX5AP PRDM8 UBE2L6 HMGA2 GLS2 RRBP1 PTGES MAOA BGN PDIA5 GPR3 AGBL2 ID3 HMGB3 S100P SLC34A3 DAB2 GPC4 MICAL2 SLC38A4 RNF39 VSNL1 SLCO3A1 HMOX1 TTC39C RHOC TRIM29 KCNB2 NEURL1 TMEM130 PCP4L1 TSPAN7 SLC22A4 ERVMER34-1 EPHA10 IRF2BPL PLAT SLC3A2 KIF21B GBGT1 KIAA0408 SLITRK6 HYOU1 MT2A ABCG1 LGALS7B GSE1 ACSS1 MT1X PELI2 CYP4X1 PLEKHF1 STOX1 ENPP4 KANK4 MCCC1 SIRPA EPCAM SERPINA3 LRATD2 FYB2 KCNJ2 SAMD4A LRRC75A TNFSF11 CLTCL1 KCNH3 SHISAL1 TRPV4 REEP1 ZNF22 SLC8A1 FUT4 TNC ADGB SERTAD2 INPP5D EVPLL REXO2 EFEMP2 SP6 IL11 ZNF488 RAB25 RMND5B TLNRD1 FZD5 ITGB3 WNT9A LAMP3 GATM CASKIN1 NOX5 MYLK MPP7 DKK1 ATP8A1 GDF6 CREB3L1 CYP24A1 SLC27A6 PGM2 ALDH3B2 MC4R THBS2 FZD8 STX2 ZNF774 ITGA7 PALMD TENM3 ZFP69B IFFO2 GPRC5A BLNK IL32 MDM2 ZNF365 ARHGAP8 CRMP1 HSP90B1 GRAMD1B ST3GAL4 CCDC74B DRC11 OSCAR YPEL4 TBXA2R IRF1 GLRB COL8A1 HSPA5 SERPINB5 FOXE1 CRB3 HPGD PEA15 GPRIN1 ADORA1 ST6GALNAC1 DPYSL3 AGT BMERB1 PSMB10 PTPRQ IL17RE MPZL2 ARHGAP21 GSAP SLC45A4 LIPG PPFIBP2 TNNT1 NCK2 SIK1 RHOBTB1 PNCK MAMDC2 DLC1 KLK7 PWWP2B SLC47A2 OTUD1 LY6G6C KCNAB2 SMOC1 UBASH3B DDAH1 NR3C2 STK10 C1orf115 ITGA6 FLRT2 AHSG TNNT2 KLHL35 SLPI CCNA1 CGB7 MAFF RAB26 FAM167A LAPTM5 PCDHA11 LAMC2 CDK14 CARD16 FAM171A2 PIK3R3 TPRN FHOD1 CDK5R2 ROS1 ITGB1 PCSK6 DOK3 MUC16 CFB APLP1 HOXB3 PDXK EPDR1 RASAL1 GPR176 P4HTM ADIRF GADD45A ANGPT1 SLC44A3 ANTXR1 LCE1C HYCC1 JUNB ALPK2 MYH9 KLHDC9 LRAT BCL6 L1TD1 COL27A1 MYL9 CATSPER1 PLXNA2 CTSZ VILL VGLL1 CAMK2B CD274 SH3PXD2A SPRR1B NOX4 KCNJ5 SPRY4 CCBE1 MAP3K5 TGFBI ANGPTL2 PACSIN1 CLDN3 MMP2 DNAH5 SFRP1 COL4A2 ACADL FOXL1 PLAU NEXN PDZK1 SLC35F3 TRAF1 CREB5 AIF1L SLC25A37 SLC2A4 MEGF6 MELTF GBP4 PAPSS2 ENTPD3 RALGPS1 MACC1 PARD3B SLC12A5 ITGA9 TM7SF2 ABHD17C MKX C4B BST2 SPINK5 GRB10 SVEP1 MAGEH1 MISP GEM FRMD5 NES CCDC74A CBX7 STX1A PLOD2 IL1R1 MPV17L ATP8B3 ABCA3 LRRC8B GCH1 MYB PCDHA12 SERPINI1 LUZP1 LMBR1L INSYN2B SOX6 ZBTB47 GRTP1 SULT1A1 EML2 COL4A1 TMEM44 HK2 TSC22D2 DAPL1 HSD3B7 FRMPD1 ENPP2 PDCD1LG2 HSH2D IFIT2 ANKRD36B EPHX1 SRC TWIST2 YBX3 UPK3B ZNF827 GPR132 CDKN2B KCNK15 PGBD5 TYMP PCDHGC5 C1QL1 FREM2 HLA-DMB PLB1 SACK1E MCAM KLF6 PPP1R16B PGM2L1 ECI2 CTTNBP2 CHST9 TMEM132A IFITM2 VDR MAML3 GJA5 IGF1R GSR DNAJC6 SLC29A1 PIK3CD LCN2 PROB1 MSN SERPINB9 SYT14 TMEM238 KANK3 RARG OLFM2 KLF10 RAB20 SERPINB10 GLI2 PDPN BTBD7 ISYNA1 N4BP2 GPC1 FSTL3 RHOU SEPTIN5 PTPN21 CYSRT1 B4GALNT3 ESRP2 MUC20 DSG3 ACBD4 SH3TC2 GNB3 TBX18 TENT5A ELL3 AMOT GRIN2D ALDH6A1 NTM AFAP1L2 VIPR1 CRLF1 BIK SLC2A12 SLC7A11 IGF2 GPX8 LRP12 GNG2 TSC22D1 RRAS REPS2 DNER SULT1A2 SERPINB3 HINT3 CLDN16 CREB3L2 TMEM125 CA8 WNK2 PNPLA2 NAB2 ZACN RAB3A ASL RBM47 SPDEF SYTL2 GAMT TTC39A ETFDH UBALD2 MIMS2 MTMR11 RNF19A LHX6 OVOL1 ADAMTS7 MAPK8IP1 LPL TEF REEP6 PRKG2 SEMA3B DNMBP IL20RB LY6E SSUH2 TFPI2 FAAH2 TMPRSS2 E2F2 PDZD4 ADGRL4 THRB CXCL16 ATP2C2 GCLC TRPC1 KRT6A FLRT3 EDN1 DMGDH WNT10A MCRIP2 STX11 FAM221A TMEM263 CACNA2D3 RPS6KA2 AHR NMNAT2 FAM181B PRR15 HID1 SMAD7 FANCE HAP1 SCNN1B OCIAD2 KCNQ1 F2R DRC10 ITGA2 SLC22A3 C1R GYG2 LTBP1 LIMCH1 TCN2 MOV10L1 SELL CD55 ULK3 FBN2 TNNC1 ARRB2 PALM2AKAP2 CAVIN2 WDFY2 MAFB PDLIM2 VTCN1 MORN3 MANSC1 PLEKHA4 SUSD5 FERMT1 ROBO4 SNAI2 NMNAT3 MDFI CMTM8 IL33R CERCAM ADAMTS1 CHST10 OTUB2 PSTPIP2 MAP1B PMEPA1 LNX1 AZIN2 IL1A RORC MAB21L4 RAPGEFL1 PHACTR3 CFAP20DC DSCAM SAA4 RAB3D RALGDS PRSS16 PAPPA TGFBR1 PLEKHH1 ANGPTL4 STOM ZNF662 MSRB3 C6orf132 SIDT1 APCDD1L SMYD2 NT5DC2 FOXA2 SLCO2A1 APBB2 GDPD5 FHL3 TICAM2 MROH6 CBX2 PHLPP1 SEMA3E PRR5L TMEM52B FRY MYOM3 NEDD9 PRSS23 CNTFR DERL3 COL17A1 GNB4 CCL20 DCDC2 LRRC8D MOB3B KCNJ16 MGLL CSTA SERPINB7 FAM114A1 PID1 TRIM16 SKIL EGLN3 CALR CCDC71L NINL BLTP3A HRH1 CFD OLR1 MARCKSL1 ADAMTSL4 AP1S3 CGNL1 MBOAT2 GPR143 SMIM10 CHST4 SLAMF9 FUT3 TRPA1 GOLT1A SAMD5 SERPINE2 IKZF2 SLC44A4 PRODH ETV7 FOLR3 TDRP MAF DSE SLAMF8 FGFR3 ACTN1 PCDHB14 PCDH1 TAGLN SLC22A23 FAM219A LAMA1 HAS3 CCDC169 VIM DMBT1 TRIO ADPRHL1 ZNF395 COL6A3 LHX5 G0S2 KCNJ15 C3 SERPINB2 CFH SLC16A4 CACNA1I LAMB1 IER3 FRMPD4 S100A8 DYRK3 CCDC88C HTRA3 ZNF469 SAMSN1 MCTP2 ID1 PTGFRN SDF2L1 BHLHE41 GALNT2 SPATA13 MFAP5 LPCAT2 ARHGEF4 ZNF853 ALDH3B1 KLRC4-KLRK1 CEP170 SPECC1 SLFN5 FOXO6 PTPRN TMPRSS13 GLIPR2 MINDY1 TMT1B SESN3 PROM2 ALPP SPRED3 ST3GAL1 GPR4 RTP4 RAB11FIP5 FLNC SSR3 GREP1 FRMD4A MARCO LMOD1 LGALS1 TACSTD2 ZNF697 CALD1 PLEKHO1 DGKA GPX7 SLC9A5 TMCC3 CPVL DBP DLK2 SACK1A PLGLB2 PHLDA1 TGFBR3 IMPDH2 RAB7B ELK3 FUCA1 MYH15 WNT5B SEC24D TAP1 MLPH BMP7 FDXR TMEM154 LCK DUSP6 SLC46A3 STC2 NCS1 EHD3 EPN3 NOTCH1 CAMK2N2 MRAP2 TLCD4 REPIN1 SOD3 SERPINF1 TGFB1I1 SLC48A1 SIPA1L1 PDE6A PAK3 PDLIM7 FLNB CX3CL1 RGMA MATN3 XKR3 CDH11 NKD1 HAPLN3 ZFP92 CCDC102B VAV3 LRRC26 KRT78 APOL1 NAV1 CYP1B1 TGFB2 RABAC1 DHRS2 SERPINB13 STAT4 PLA2G4D EML1 TRIM47 RBM24 TPBG GPC6 CCSER1 ITGB4 EOMES SH3BGRL3 ARHGAP29 VEGFC SLC19A2 SOX9 NPR1 CYB5A DPP4 RUNX1 PLA2G2A FSD1 NEDD4 SMOC2 FN1 ANO6 MMP9 PRSS22 NOXA1 PSAT1 DAPK2 KLHL13 TCEANC RFLNB CCDC80 EVA1A NAV3 BICDL1 WNT3A BARX2 FSCN1 RFTN1 ERP27 CLDN7 PSCA F3 CHN2 APOBEC3F OSR1 SPATA20 GAS1 ZEB1 CTSH HSD17B3 RCN3 ITGA5 PDK4 KCTD11 WNT5A IVL ATP8A2 P2RY1 TEC XDH CRIP1 IL7R FLNA DENND3 PROC RARRES2 LIPH BCAM DHRS9 WFDC2 PIK3C2B TBC1D19 TMEM255B MYCL EXT2 ARHGAP31 PSMB9 RINL IL12RB2 C3orf18 NUPR1 TMEM200A SMIM10L2A VASH2 SULT2B1 ATP8B1 PHACTR1 ZBTB16 PLCB4 DHTKD1 TMEM158 FAP ETS1 TTC9 CXCL5 FURIN PRSS12 ARHGEF37 IVNS1ABP ZDHHC23 RGCC EMP2 TP53I3 DAAM1 PEG10 RAB19 FRRS1 NCCRP1 ABCA1 GPX2 BBOX1 TMEM38A PTPRK PTHLH TJP3 ODAPH GLP2R WNT3 ANKRD50 JAG1 DAGLA SLC25A22 LMCD1 BIRC3 ARHGEF16 SYDE1 NKX3-1 FOXD1 ERRFI1 IFITM3 GADD45G ALDH3A1 FHOD3 RNF125 HSD11B2 PRKCE CRISPLD1 ARRB1 FBLN7 ITGB2 GBP2 ANKRD33B FNDC4 PHLDB1 BEX2 TBX3 TNFRSF12A CASP4 RASSF10 ANXA6 NPR3 XKRX UNC13D CXCL11 ZNF750 PODNL1 CREG1 CMYA5 MAP2K6 NUP210 ADGRF1 OSBPL8 SACS SMURF2 SLC35C1 KRT15 CNRIP1 STON2 GRHL3 GPR161 SLC30A2 VPS37D GLIS3 SAMD14 ARHGEF10
Column: 12931_2018_861_MOESM1_ESM.xls-Supplementary_Table_S1-Unnamed_2

Paper: PMC6117929 (part 1 of 2)
